Paper: PMC9600643
Gene lists read by software from the paper's tables and supplementary files (Rummagene). Names were converted to human gene symbols, whatever the organism studied; row order is not kept.

Column: cells-11-03204.nxml--SD
Caption: CD14, CD19, CD34, CD45 as well as HLA-DR and c-kit were absent (Figure 3A–E, **Table 1**)  Summary of the flow cytometric/fluorescence-activated cell sorting (FACS) analyses of different dental pulp cell fractions. (+) MACS-enriched STRO-1+ cells; (−) STRO-1- cells; (c) colony-derived cells; (c/+) colony-derived, MACS-enriched STRO-1+ cells; (c/−) colony-derived STRO-1− cells. Flow cytometric phenotyping revealed that irrespective of the cell purification method, dental-pulp cells strongly expressed CD13, CD73, and CD90, varying amounts of CD10, CD44, CD105, CD146, and CD166, but barely any CD14, CD19, CD34, c-Kit, ALP, or HLA-DR. Mean percentages with the corresponding standard deviations from three independent experiments are presentedCD10CD13CD14CD19CD34CD44CD45CD73CD90CD105CD146CD166c-KitALPHLA-DR
Genes (11): THY1 CD19 ANPEP CD44 PTPRC MME CD14 ALCAM MCAM NT5E CD34
